Paper: PMC10310918
Source: Rummagene, which extracts columns of genes from supplementary tables. Genes are given as human symbols even where the study used another organism, and not in the table's order.

Column: Table_3.docx-0-Gene
Caption: Click here for additional data file
Genes (6): CYP1B1 FLVCR1 CS PID1 IFIT2 MAPK14
